Paper: PMC12562820
Gene lists read by software from the paper's tables and supplementary files (Rummagene). Names were converted to human gene symbols, whatever the organism studied; row order is not kept.

Column: ijms-26-10094.nxml-Table_2-IL
Genes (5): IL11, IL10, IL13, IL4, IL27
